Paper: PMC7573156
Gene lists read by software from the paper's tables and supplementary files (Rummagene). Names were converted to human gene symbols, whatever the organism studied; row order is not kept.

Column: Data_Sheet_1.docx-2-Gene_Symbol_s
Caption: Lysates were prepared from the bacterial strains grown to mid-log stage as described in **Supplementary Method 1**  Click here for additional data file
Genes (7): CASC3, CCND1, CD36, IL6, MMP3, NANOG, TNF
